Paper: PMC4278769
Source: Rummagene, which extracts columns of genes from supplementary tables. Genes are given as human symbols even where the study used another organism, and not in the table's order.

Column: pone.0115913.s010.csv--H0351_2001
Caption: ordered the genes according to their position on Dimension 1 of the DiCA (see **S7 Table**)  Brain H0351.2001 DiCA: Bootstrap ratios for the 938 genes. (CSV)  Click here for additional data file
Genes (695): ACOT7, ACOT8, ACP6, ACTA1, ACTN2, ADAM11, ADAM28, ADAMTS17, ADAMTS3, ADAMTS5, ADAMTS8, ADAMTSL3, ADGRB2, ADPRS, ADRA1B, ADRA1D, AIF1, ALDH1A3, ALOX5, AMDHD1, ANAPC11, ANGPTL6, ANK1, ANKRD30B, ANKRD34C, AP1S1, AP2S1, AP4S1, AQP9, ARHGAP20, ARHGAP6, ARHGDIB, ARHGDIG, ARMC2, ARPP19, ASB2, ASCL2, ASPN, ASS1, ATF3, ATF4, ATG101, ATOH7, ATP2B4, ATP6V0D1, ATP6V1A, ATP6V1B2, AURKAIP1, B3GAT3, B9D1, BACH2, BBLN, BDKRB2, BEND6, BHLHE22, BLCAP, BMP8A, BMP8B, BSCL2, C1QB, C1QL4, C1QTNF8, C1orf162, C1orf53, C20orf96, C2orf80, C6orf141, C6orf47, CA11, CACNA1H, CACNG5, CADPS2, CALHM6, CALM1, CALM2, CALM3, CALML3, CALY, CAMK1G, CAPSL, CARD9, CARTPT, CASQ1, CCDC136, CCDC144A, CCDC196, CCDC39, CCDC68, CCDC88B, CCK, CCKBR, CD24, CD244, CD300LG, CD52, CD53, CD83, CD86, CDCA5, CDH8, CDH9, CDKN2D, CDR2L, CDT1, CEACAM4, CELF4, CENPF, CENPH, CENPVL1, CENPW, CEP170B, CERS6, CFAP119, CFAP45, CFAP90, CFP, CGREF1, CHCHD6, CHLSN, CHRDL1, CHRM3, CHRNA3, CIMAP1A, CLEC4G, CLEC9A, CLGN, CLMP, CLPTM1, CLTA, CMYA5, CNKSR2, CNN1, CNTN6, CNTNAP2, COCH, COL13A1, COL14A1, COL21A1, COL23A1, COPS4, CORO1A, CORT, COX4I1, COX5A, COX7A1, CPAMD8, CPLX1, CPNE6, CRABP1, CREG2, CRH, CRIP2, CRISPLD1, CRYM, CSKMT, CTSC, CTSZ, CTU2, CTXN1, CTXN3, CX3CR1, CXCL13, CYB561, DCDC1, DCDC2, DCTN2, DCTN3, DCTPP1, DEFB135, DGCR6, DGCR6L, DHCR24, DHDH, DHRS11, DHRS7C, DIPK2A, DMP1, DNAJB9, DOC2A, DOK6, DPH5, DPP10, DPP3, DPY19L2, DRD5, DTNBP1, DUSP2, DUSP6, DYDC2, DYNLT2B, ECRG4, EDEM1, EEF2, EGFR, EGLN2, EHBP1L1, ENC1, ENG, ENPP2, EPB41, ERICH5, ESPNL, ESRRG, ETV4, EXD1, EYA1, FABP6, FAM110C, FAM241B, FARSA, FAXC, FBP1, FEZF1, FGF18, FHDC1, FHIP2B, FHL2, FITM2, FKBP1B, FKBP5, FOSB, FOXRED2, FREM3, FRMPD1, FRMPD2, FSTL5, FUOM, FXYD6, GAL, GALNT3, GALNTL5, GAP43, GATB, GCHFR, GDA, GDAP1L1, GLRX, GNA14, GNB1L, GNB4, GNG3, GNG4, GPATCH4, GPC4, GPC6, GPR160, GPR161, GPR20, GPR26, GPR37, GPRIN1, GPX3, GRB7, GRHL2, GRINA, GRK6, GRM1, GRP, H2BC12, HAGHL, HAPLN4, HBQ1, HCRTR1, HDAC11, HIKESHI, HMOX2, HOPX, HPCAL1, HPGD, HPN, HRAS, HS3ST1, HS3ST2, HS3ST5, HSPA8, HSPB3, HTR1F, HYAL1, IARS1, IFNLR1, IFT22, IGFBP2, IGSF22, IHH, IL13RA2, IL1B, IL33, IL6R, INSL3, IRF1, ITGAX, ITGB2, JADE2, JPT1, KATNB1, KCNA1, KCNE5, KCNF1, KCNG1, KCNH8, KCNK1, KCNMB2, KCNMB4, KCNS1, KCNS3, KCTD4, KDF1, KIF1A, KIF25, KIF3C, KNG1, KRT31, KRT5, KRTCAP3, LAG3, LAIR2, LAMA3, LAMA4, LAMB1, LAMB3, LAPTM5, LATS2, LCP2, LDAF1, LENG8, LGALS1, LGR6, LIPI, LMO1, LMO4, LMO7, LONRF3, LRIG3, LRP2BP, LRPAP1, LRRC10B, LRRC34, LRRC56, LRRC73, LRRC8B, LRRK2, LRSAM1, LSM10, LUZP2, LXN, LYPD6B, LYRM9, LYZL4, MADD, MAGED1, MAP1LC3A, MAP2K2, MAPK8IP2, MAPT, MBOAT7, MECOM, MED16, MEPE, MESP1, MET, MFGE8, MGP, MICOS13, MIS18BP1, MLXIP, MMAB, MMD, MOGAT1, MPC2, MPND, MRC1, MRPS18A, MRTFA, MTAP, MTHFD1L, MTPN, MYD88, MYH11, MYH7, MYOM2, N4BP2, NAALAD2, NANS, NBPF3, NCDN, NDST3, NDUFB11, NDUFB2, NECAB2, NEDD8, NEFL, NEK2, NEURL1B, NEURL3, NGEF, NGRN, NICN1, NIPAL4, NKAIN4, NKX2-2, NOS2, NPNT, NPTXR, NR2F1, NRBP1, NRGN, NRP1, NSD2, NSG1, NTMT1, NTNG2, NUDT11, NUDT14, NXF2, NXPH1, ONECUT2, OPRM1, OR10A5, OR2M7, OR4N2, OR5H1, OSBP2, OTUB1, OTX1, OVGP1, OVOL2, PAFAH1B3, PCDH11Y, PCDH19, PCDH20, PCDHGB1, PCDHGB3, PCDHGB4, PCOLCE2, PDE2A, PDE3A, PDGFD, PDIA5, PGA3, PGAP4, PGK1, PHACTR2, PHKA1, PHLDA2, PHYHIP, PI4KA, PID1, PITPNM1, PKIA, PLA2G3, PLCD4, PLD1, PLD3, PLEKHB2, PLK5, PLPPR3, PMEPA1, PMFBP1, PMM1, PNCK, PNLDC1, PNMA5, PNMT, POLE4, POLR2K, POLR3K, POU3F2, PPP1R14C, PPP1R17, PPP1R1A, PRAP1, PRB2, PRDX5, PRKCD, PRR7, PRSS2, PRSS3, PSMA1, PSMB5, PSMB6, PTCHD1, PTGS1, PVALB, PXDNL, PXYLP1, RAB24, RAB32, RAB37, RAB4B, RARB, RASAL1, RASGRF2, RASL10A, RASL11A, RASL11B, RASSF4, RBFOX3, RBMS1, RCC2, RCHY1, RCN1, REN, RGS2, RGS4, RHBDL3, RHEBL1, RIBC2, RIIAD1, RIPOR2, RMI2, RNF144A, RNF175, RNF19B, RORA, RPGR, RPL19, RPRM, RSAD2, RSPH1, RSPH9, RTN4RL1, RTP1, S100A10, SAV1, SAXO2, SBF1, SCGN, SCN1A, SCN1B, SCN5A, SDHAF1, SEC14L1, SEMA4F, SEMA5B, SEMA6D, SEMA7A, SERPINF1, SERPINI2, SEZ6L2, SGCG, SGSH, SH2D5, SH3GL2, SH3RF2, SHF, SHISA9, SKAP1, SKAP2, SLA, SLC12A8, SLC17A6, SLC22A2, SLC24A4, SLC30A3, SLC35F4, SLC36A3, SLC39A10, SLC39A4, SLC6A6, SLC7A10, SLC7A4, SLCO2A1, SLN, SMARCD2, SMIM24, SMIM43, SMYD2, SMYD3, SNED1, SOD1, SORBS3, SOST, SPAG6, SPDYE1, SPHKAP, SPRN, SPSB1, SPSB2, SPTSSB, SRM, SRPX, SRSF12, SSTR1, SSTR2, ST6GALNAC5, STAC, STAC2, STAT4, STC1, STK25, STK32C, STK33, STMN1, STMN2, STON1, STX1A, SUCNR1, SUMO3, SUSD1, SV2B, SV2C, SVOP, SVOPL, SYNE4, SYT13, SYT17, SYT2, SYT6, TAC1, TAGLN3, TAS2R19, TAS2R50, TC2N, TCF7L2, TDRD9, TESPA1, TEX26, TFF3, TGFBI, TGM1, THAP4, TIAM1, TIMM17B, TINCR, TJAP1, TMEFF2, TMEM130, TMEM132E, TMEM163, TMEM205, TMEM233, TMEM59L, TMSB10, TMSB4X, TMTC1, TNC, TNFAIP6, TNNI3, TOLLIP, TP53AIP1, TP53I11, TRABD2A, TRAIP, TRIB3, TRIM54, TRIM9, TRPC3, TRPV2, TSHZ1, TSPAN2, TSPOAP1, TSTD1, TTC21B, TTR, TTYH2, TUBA4B, TUBB2A, TUBB3, TWIST2, TYROBP, UBE2S, UCHL1, UHRF1, UNC5A, UPP1, UQCC6, UQCRFS1, UQCRHL, USP5, UTRN, UTS2B, VAMP1, VAV3, VEGFC, VSIG2, VSTM1, VSTM2L, VXN, WDR54, WDR62, WDR86, WNT3, XTBD1, YPEL1, ZBBX, ZDHHC22, ZFAND4, ZFTRAF1, ZIC1, ZIM2, ZNF213, ZNF497, ZNF662, ZNF831, ZSWIM4

Column: pone.0115913.s016.csv--Unnamed_1
Caption: that, for each family, extreme genes are essentially the same in both brains (see **S13 Table**)  Brains H0351.2001 and H0351.2002 DiCA: Bootstrap ratios for the 161 genes. (CSV)  Click here for additional data file
Genes (161): CACNA1A, CACNA1B, CACNA1C, CACNA1D, CACNA1E, CACNA1F, CACNA1G, CACNA1H, CACNA1I, CACNA1S, CACNA2D1, CACNA2D2, CACNA2D3, CACNA2D4, CACNB1, CACNB2, CACNB3, CACNB4, CACNG1, CACNG2, CACNG3, CACNG4, CACNG5, CACNG6, CACNG7, CACNG8, CPLX1, CPLX2, CPLX3, CPLX4, KCNA1, KCNA10, KCNA2, KCNA3, KCNA4, KCNA5, KCNA6, KCNA7, KCNAB1, KCNAB2, KCNAB3, KCNB1, KCNB2, KCNC1, KCNC2, KCNC3, KCNC4, KCND1, KCND2, KCND3, KCNE1, KCNE2, KCNE3, KCNE4, KCNF1, KCNG1, KCNG2, KCNG3, KCNG4, KCNH1, KCNH2, KCNH3, KCNH4, KCNH5, KCNH6, KCNH7, KCNH8, KCNIP1, KCNIP2, KCNIP3, KCNIP4, KCNJ1, KCNJ10, KCNJ11, KCNJ12, KCNJ13, KCNJ14, KCNJ15, KCNJ16, KCNJ2, KCNJ3, KCNJ4, KCNJ5, KCNJ6, KCNJ8, KCNJ9, KCNK1, KCNK10, KCNK12, KCNK13, KCNK15, KCNK16, KCNK17, KCNK18, KCNK2, KCNK3, KCNK4, KCNK5, KCNK6, KCNK7, KCNK9, KCNMA1, KCNMB1, KCNMB2, KCNMB3, KCNMB4, KCNN1, KCNN2, KCNN3, KCNN4, KCNQ1, KCNQ2, KCNQ3, KCNQ4, KCNQ5, KCNRG, KCNS1, KCNS2, KCNS3, KCNT1, KCNT2, KCNU1, KCNV1, KCNV2, SCN10A, SCN11A, SCN1A, SCN1B, SCN2A, SCN2B, SCN3A, SCN3B, SCN4A, SCN4B, SCN5A, SCN7A, SCN8A, SCN9A, SCNM1, SYT1, SYT10, SYT11, SYT12, SYT13, SYT14, SYT15, SYT16, SYT2, SYT3, SYT4, SYT5, SYT6, SYT7, SYT8, SYT9, VAMP1, VAMP2, VAMP3, VAMP4, VAMP5, VAMP8

Column: pone.0115913.s011.csv--H0351_2002
Caption: also computed bootstrap ratios for the genes (see Fig. 5, see also S7 and **S8 Tables**)  Brain H0351.2002 DiCA: Bootstrap ratios for the 983 genes. (CSV)  Click here for additional data file
Genes (722): ACAN, ACKR3, ACSM5, ACTL7A, ACVR1C, ADAMDEC1, ADAMTS19, ADAMTS3, ADAMTS5, ADAMTS8, ADCY2, ADCY7, ADD3, ADGRA3, ADGRV1, ADORA2B, ADRA1B, ADRA1D, AGT, AHRR, AIM2, AK4, AKAP14, ALOX5, AMDHD1, ANGPTL1, ANGPTL4, ANK1, ANKRD29, ANKRD6, ANO3, APOC1, APOE, AQP3, AQP4, AQP9, ARHGAP10, ARHGAP9, ARMC12, ASB10, ASB13, ASPA, ATOH7, ATP2B2, ATP2B4, ATP4A, BAIAP3, BATF3, BBOX1, BDH2, BHLHE22, BHLHE40, BICDL2, BIRC3, BMP8A, BMP8B, BMPER, BNIP5, BRINP3, C11orf52, C12orf75, C16orf89, C1QL2, C1QL3, C1R, C20orf173, C4A, CABP7, CACNG5, CALB1, CALCB, CALHM6, CALN1, CAPSL, CARD9, CARTPT, CASP14, CCDC136, CCDC196, CCL1, CCL2, CCL26, CCL3, CCNO, CD24, CD44, CD5, CD53, CDH8, CDH9, CDK2, CDT1, CELF2, CELSR1, CEMIP, CENPF, CENPVL1, CFAP119, CFAP45, CFAP58, CFAP95, CFC1, CFD, CFI, CGB5, CH25H, CHGA, CHI3L1, CHIT1, CHRDL1, CHRNB3, CHST8, CIDEA, CITED1, CLDN10, CLEC18B, CLEC4G, CLMP, CLXN, CMYA5, CNTFR, CNTN5, COCH, COL11A1, COL13A1, COL22A1, COL5A2, COL5A3, COX7A1, CP, CPLX3, CPNE4, CPNE6, CPXM2, CRABP1, CRHBP, CRTAC1, CRYGD, CRYM, CSGALNACT1, CST3, CST5, CTSC, CTSZ, CTXN1, CTXN3, CUX1, CXCL2, DACH1, DACH2, DACT1, DAO, DAPL1, DAW1, DCBLD2, DCSTAMP, DCUN1D2, DDAH1, DIO2, DIRAS3, DMKN, DMP1, DMRT3, DNAH14, DNAJC22, DPF3, DPY19L1, DPYSL3, DQX1, DRD5, DUXA, DYDC2, DZIP1, ECHDC3, ECSCR, EDNRA, EDNRB, EEPD1, EFCC1, EFEMP1, EFHC2, EFHD2, EFNB2, EGF, EGFL6, EGR1, EIF3B, ELMO3, EMILIN2, ENDOU, ENOX1, ENTREP2, EPB41, ERICH5, ESRRA, ESRRB, ESRRG, ETNPPL, ETV1, EXPH5, EXTL2, EYA2, EYA4, EZR, FABP6, FABP7, FAH, FAM107A, FAM110A, FAM167A, FAM43A, FCHSD1, FES, FEZF1, FEZF2, FGF13, FGF18, FGF2, FGF9, FGFBP2, FGFR3, FILIP1, FKBP7, FLRT3, FNDC5, FRAT1, FREM3, FRMPD2, FSTL1, FZD8, GABRB1, GABRD, GABRG1, GAL, GALR1, GAS2L3, GBE1, GDF10, GJA1, GLI1, GLI3, GLRA2, GLUD1, GNA14, GNB4, GNG13, GNG2, GOLGA6L1, GPC5, GPD2, GPR15, GPR157, GPR161, GPR183, GPR26, GPRC5D, GPRIN3, GPX3, GRAMD1C, GRIA1, GRID2, GSTA5, GSTM5, GULP1, HAPLN4, HBE1, HEPH, HES5, HOMER3, HPR, HR, HRC, HS3ST1, HS6ST3, HSBP1L1, HSD11B1, HSD17B6, HTR2C, ICAM5, IFNLR1, IGFBP2, IGSF3, IL12RB2, IL13RA2, IL17RD, IL20RA, INHBA, INHBB, INSM2, IQCJ, IRAG1, IRF6, IRX2, ISOC1, ITGA11, ITGA4, ITGB4, ITM2A, ITPRIPL1, JDP2, KALRN, KANK4, KCNA1, KCNA3, KCNAB3, KCNC1, KCNC3, KCNC4, KCNG1, KCNH6, KCNIP2, KCNMB2, KCNN3, KCNN4, KCNS1, KCNS2, KCNS3, KCTD4, KDF1, KIF12, KIRREL3, KLHL1, KLK7, KNG1, KRT1, KRT17, KRT31, KRT33A, KRT5, KRTCAP3, LAG3, LAIR2, LAMA2, LAMP5, LCP2, LCT, LDAF1, LGALS1, LGALS2, LGI2, LHX9, LIPC, LIPH, LMOD3, LMTK2, LOC389831, LOXL1, LPAR4, LPL, LRIG1, LRRC10B, LRRC36, LRRC38, LRRC3B, LRRC56, LRRC72, LRRTM1, LUZP1, LXN, LYPD1, LYZL4, MADCAM1, MAGED4B, MAGEL2, MARCHF1, MARCHF3, MARCHF4, MARCO, MCUB, MDGA1, MEIOB, MEP1B, MEPE, MET, METTL21C, METTL24, MGP, MGST1, MICA, MICB, MLC1, MMD, MME, MMP2, MOXD1, MSANTD1, MSC, MT2A, MTCL1, MUCL1, MXRA5, MYBPC1, MYCL, MYH7B, MYL4, NANOS1, NEB, NECAB2, NEDD9, NEFH, NEFL, NEFM, NEK2, NEUROG2, NGEF, NGFR, NKAIN3, NKAIN4, NMNAT3, NOS2, NOX3, NPBWR2, NPFFR2, NPNT, NPPA, NPPC, NPTX2, NPY1R, NR2E1, NR2F2, NRG1, NTN1, NTNG1, NTSR2, NUPR2, NWD2, NXPH3, OAF, OC90, OCA2, OLFML2A, ONECUT2, OPRM1, OR14I1, ORAI1, OSBPL5, OSTN, OXGR1, P2RX6, P2RY1, P2RY2, PAMR1, PARM1, PAX6, PCDH11Y, PCDH12, PCDH17, PCDH19, PCDH20, PCOLCE2, PCP4, PCSK5, PDE6H, PDGFD, PDZRN3, PEG10, PENK, PGCKA1, PHLDA2, PID1, PIP5KL1, PIRT, PIWIL2, PKD2L1, PKIA, PLA2G3, PLAC9, PLAGL1, PLCB1, PLCD4, PLCH1, PLEKHH3, PLIN5, PLK5, PLXDC1, PLXNC1, PMAIP1, PNMT, PODNL1, PON2, PON3, POSTN, PPARGC1A, PPEF1, PPP4R4, PRAG1, PRDM1, PRDM8, PRKCD, PRKCG, PRODH, PRPH, PRSS12, PRSS23, PSG7, PTCHD1, PTER, PTGER4, PTGES, PTGIS, PTGS1, PTGS2, PTH1R, PTPRR, PVALB, PWWP3B, PXDNL, PYDC2, RAB27B, RAB37, RADIL, RADX, RAMP3, RAPSN, RASAL1, RASD2, RASGRF2, RBFOX1, RBP1, RBP4, RCAN2, RCN3, RELN, RET, RGR, RGS1, RGS20, RHBDL3, RHOBTB2, RILP, RIPOR2, RIPOR3, RLBP1, RNF148, RORA, RSPH4A, RSPH9, RTBDN, RTP1, RXFP1, S1PR1, SACK1B, SAMD11, SAMD5, SCEL, SCN1A, SCN1B, SCN3B, SCN4B, SCN5A, SCN7A, SCN9A, SCRT1, SDC4, SDSL, SEL1L3, SELENBP1, SEMA7A, SERINC4, SERPINA3, SFRP2, SGCG, SGO2, SH2D1B, SH3RF1, SHCBP1, SHD, SIDT1, SIGLEC9, SIX3, SIX4, SKAP1, SLA, SLC16A7, SLC17A4, SLC17A6, SLC1A2, SLC1A3, SLC22A9, SLC25A18, SLC26A11, SLC2A12, SLC35F4, SLC39A12, SLC47A1, SLC4A4, SLC67A1, SLC7A11, SLIT1, SLN, SMIM3, SNCG, SNTG2, SOHLH1, SOST, SOWAHA, SOX2, SOX5, SOX9, SP5, SPAG6, SPHKAP, SPINK2, SPMIP2, SPON2, SPTB, SPTSSB, SRL, SRPX, SST, SSTR1, SSTR2, ST6GALNAC2, ST6GALNAC5, ST8SIA4, ST8SIA6, STAC2, STARD5, STC1, STC2, STS, STUM, SULF1, SULF2, SULT2B1, SYN2, SYNE4, SYNPR, SYT10, SYT12, SYT17, SYT2, SYT6, SYTL1, TAFA1, TBC1D26, TCF7L2, TDRD5, TDRD9, TEAD4, TENM2, TESPA1, TFAP2D, TFCP2L1, TGFBI, TGM1, THAP10, THSD7B, TIAM2, TIFA, TIMP1, TINCR, TLE6, TLR4, TMEFF2, TMEM132C, TMEM132E, TMEM145, TMEM176A, TMEM176B, TMEM196, TMEM200A, TMEM215, TMEM233, TMPRSS5, TMT1B, TNF, TNFRSF10C, TNFRSF11A, TNFRSF25, TNN, TNNT1, TNNT2, TP53AIP1, TP53I11, TPBG, TPPP2, TRABD2A, TRIL, TRIM36, TRPC3, TRPM4, TSHZ1, TSHZ2, TSPAN19, TSPAN8, TSPAN9, TTC39A, TTYH1, TUBB2B, TUBB8, UCMA, VAMP1, VAV3, VIPR2, VPS37A, VPS53, VSTM1, VSTM2A, VSTM2B, VWA2, VWA3B, VWDE, VXN, WDR86, WEE2, WFDC1, WFIKKN2, WIF1, WNT3, WNT4, YPEL1, ZBBX, ZC3H12A, ZCCHC12, ZCCHC18, ZFP64, ZFYVE28, ZIC1, ZIC4, ZMAT4, ZNF831
